Gene lists read by software from the paper's tables and supplementary files (Rummagene). Names were converted to human gene symbols, whatever the organism studied; row order is not kept.

Genes (39): WNT7A, DPP4, HKDC1, LGALS3BP, PLEKHG5, IL2RA, CTLA4, AXIN2, ANK3, MEOX1, AQP3, CRIP2, PI16, MAL, MAN1C1, CD40LG, ISM1, TSHZ2, CMTM8, CHN1, INPP4B, FBXL16, DUSP4, EPHX2, VSIG1, RTKN2, TCEA3, TSPAN18, HPCAL4, ICOS, PRKCA, ADTRP, IL6ST, EDAR, SGPP2, FHIT, MB21D2, TRAT1, GAL3ST4
Column: 13075_2016_1052_MOESM2_ESM.xlsx-Additional_file_1-Additional_file_1_Blood_cell_type-specific_expressed_gene_sets

Genes (174): HOMER3, HMOX1, DHRS4L2, IFI30, LGALS3, FUCA1, CRTAP, RRAS, SUMF1, PLXNB2, CD86, CTSB, KCTD12, TICAM2, TGFBI, CD68, IL15, USP6, LRP1, ZDHHC7, ADGRA2, EXT1, CD300C, FZD1, PRAM1, SLC46A2, ZNF703, DPYD, VCAN, GPR35, EHD4, SLC37A2, CD1D, TMEM176A, CCR2, CYP1B1, KIAA0930, ADAP2, SMCO4, AP1S2, TCN2, CPVL, ACOX2, SAMD4A, LGALS2, CD1B, RASSF4, SLITRK4, OTULINL, HTRA1, CCDC88A, P2RX7, SLC24A4, C1QA, CD33, CSF1R, CLEC6A, GPBAR1, OAS1, MYOF, CXCL10, ANG, SCARB2, ALDH2, ASB13, TBC1D8, RIN2, FZD2, CPNE8, MS4A7, SLC29A3, SERPINB8, TRPV4, CST3, NAGA, SLC7A7, PLD3, SGK3, ADAM15, FPR3, FOSB, CEBPA, COMMD9, SLC36A4, ADA2, CYBB, RPS6KA4, GPER1, MAFB, GAS7, MAN2B1, RNF213, RIN1, NRG1, DUSP3, CYP2S1, TNFSF13, SLC2A9, CACNA2D3, LILRB1, GASK1B, SHTN1, DAGLA, SAT2, FLVCR2, CD163, KLF4, PID1, ANKRD50, SMPDL3A, FCN1, CLDN23, FOLR2, CACNA2D4, DPYSL2, HEXB, NFE2L3, ANXA5, CTSZ, ARSD, FBN2, NETO2, ERICH1, ZFHX3, TTYH2, C1QB, ANKRD33, ASGR2, MACROH2A1, MS4A6A, EPB41L3, C1orf54, SASH1, EMILIN2, MARCO, DHRS4, PLA2G7, VENTX, ZDHHC1, CTSH, KLF10, CD14, CLEC10A, NLRP3, CES1, ASGR1, FXYD6, TDRD9, OLFM1, KLF11, TTYH3, ZNF503, CD93, LYZ, CALML4, RTN1, HNMT, SCPEP1, STAB1, FAM20C, APLP2, S1PR3, SLC27A1, EMP1, SMARCD3, MTMR11, TMEM51, NAAA, TPP1, CLEC3B, TBC1D2, GRN, ZNF385A, OAF
Column: 13075_2016_1052_MOESM2_ESM.xlsx-Additional_file_1-Unnamed_2

Genes (166): FCRLA, BACH2, SLC6A16, CNFN, PTPRK, KLHL14, P2RX5, TSPAN3, RAB30, COBLL1, E2F5, BCAS4, ZNF532, UGT8, PMEPA1, PALM2AKAP2, PKIG, TNFRSF17, CAMK1G, ARHGAP17, MTARC2, SPIB, CDCA7L, TCL1A, IRF4, TMEM156, CD86, SNX25, CD79B, ADAM28, AFF3, TLR10, TCF4, ELL3, CD79A, IL4R, FAM3C, SNX22, LARGE1, ACBD3, PTPRO, HLA-DOB, ITM2C, FCRL1, GSDME, EZR, EBF1, ARHGAP24, BANK1, SMIM14, ILDR1, ABCB4, CXCR5, GPR18, JCHAIN, SLC2A5, NIBAN3, GGA2, HIP1R, POU2AF1, FCMR, TXNDC5, CDK14, BLNK, TCL1B, BEND5, KMO, ZBTB32, OSBPL10, HVCN1, BTLA, FBXO16, DNASE1L3, CSNK1G3, CD72, KCNG1, EAF2, EBI3, PAOX, POLD4, PLEKHF2, BLK, SSPN, CCR6, MS4A1, FCGR2B, ID3, NT5E, STAP1, GNG3, VPREB3, CLMB, CD19, PLPP5, FCER2, SAV1, DUS2, TNFRSF13C, HLA-DQB1, CNTNAP2, CD200, SP140, ZDHHC23, PNOC, RUBCNL, IRF8, VAV2, PLEKHA2, SYBU, CD83, SYPL1, IFT57, CD37, SYT17, PRKCE, ZNF296, RALGPS2, UBE2J1, QRSL1, RP9, RNGTT, HLA-DOA, HLA-DQA1, COL4A4, SDK2, FCRL2, BCL11A, SYVN1, FCRL3, TEAD2, UVRAG, CD22, CPNE5, ADK, CCDC191, NAPSA, PLEKHG1, FCRL5, ZCCHC7, CYB561A3, UGT2B17, ITPR1, PPM1K, ST6GAL1, GLDC, STEAP1, OPN3, TNFRSF13B, STAG3, DBNDD1, GUCD1, CD40, CR2, TSPAN13, RHPN2, MOXD1, SNX29, GPM6A, PARM1, FAM167A, GNG7, SGCE, ZNF154, CD1C, AIM2, SETBP1
Column: 13075_2016_1052_MOESM2_ESM.xlsx-Additional_file_1-Unnamed_3

Genes (63): LAIR2, BNC2, CD247, KIR3DL2, AKR1C3, PDZD4, CCL4L2, KLRD1, CCL3L1, GZMB, SPTSSB, S1PR5, TSPOAP1, ZBTB16, CD160, OSBPL5, COLQ, PTGDS, IL2RB, CX3CR1, KLRC3, KIR2DL4, PRSS23, COL13A1, ADAMTS1, PTGDR, PRF1, CLIC3, KIR2DL1, KLRF1, KIR3DL1, ASCL2, PDGFD, C1orf21, CCL3L3, SH2D1B, CMKLR1, LDB2, CCL4, PLEKHF1, GK5, SPON2, TKTL1, MYOM2, FGFBP2, LINGO2, IL12RB2, LIM2, FEZ1, SGSM1, MMP23B, CCL3, CCL4L1, ADGRG1, NCR1, FASLG, NMUR1, GNLY, IGFBP7, NCAM1, KLRC1, CHST12, PDGFRB
Column: 13075_2016_1052_MOESM2_ESM.xlsx-Additional_file_1-Unnamed_4

Genes (652): CNTNAP3, TNNI2, DDIT3, UPF1, GK, ULK1, ANP32A, PDLIM7, NCF4, CHST7, PRMT2IP, CSF3R, CCNJL, CDH2, ABHD3, OR10G3, NOTCH1, HECW2, POLB, DENND3, HIP1, TNIP1, PPP2R2A, PHC2, R3HDM4, SVIL, RAB3D, RNF24, TLR1, ISG15, FUT7, MS4A3, DACH1, SLC2A11, REPS2, SIRPD, KREMEN1, FOXO4, IL1RN, GAB2, CCR1, SOS2, OTX1, TRPM6, SYNJ1, NUMB, ELF2, TOPORS, TMEM154, CCL23, CYSTM1, PRKAR1A, HSH2D, DAPK2, ZER1, ABR, FPR1, SLC15A4, RNASEL, PSG3, BCL10, BMX, CKLF, CPD, BTNL8, CCNDBP1, KIF27, TFE3, IDS, OLR1, RAB11FIP1, SUSD6, SH3BP5L, ATOSB, GLT1D1, GCA, PIAS1, SP110, HAL, NIBAN1, VNN2, DNAJC3, CXCL6, ABCG1, TDP2, IRAG2, NLRP12, PROK2, LYST, EGLN1, BTN2A1, CANT1, CASP5, TNFSF14, FAM53C, RALBP1, PSG1, ZNF20, FAM8A1, ZNF646, TCP11L2, TMEM88, SRPK2, IL13RA1, FBXL13, MED13L, MPZL1, MEGF9, RNASET2, IRF9, OASL, TFF3, JAML, BAZ1A, ITM2B, IFIT2, SLK, ADAM8, SPI1, AQP9, LAMP2, RAB33B, MGAM, HERC5, ERO1A, PLEKHO2, GSK3B, MBOAT7, CAMP, ABTB1, RIT1, ABHD2, PFKFB4, MXD1, ZNF701, PPP4R1, ADGRG3, OSM, MIDN, LGALS12, PTGS2, PCTP, GPSM3, RAP1A, TREML2, ADGRE3, GNB2, PINK1, MMP25, THBS4, DEDD2, ANTXR2, INKA2, PLXNC1, CMTM2, SBNO2, RBPJ, TLE4, ZNF217, GHRL, CYRIA, SLC2A3, STARD10, CASP8, GMIP, TRIM21, RNF149, REM2, TNFRSF10B, CXCL8, SULT1B1, LITAF, ORM2, ANXA11, PIGB, BCL2A1, HYCC2, RRAGD, HCAR2, MBD6, CDA, RNF19B, HSPA1A, AGO4, SMCHD1, VASP, CAT, VMP1, FFAR2, LPCAT2, CCR3, IFNAR2, H2AC18, CXCL14, BPI, HSDL2, FAS, NCF2, RHOT1, PTGDR2, RNF13, H1-2, SGK1, F11R, CSF2RB, TRERF1, KBTBD7, RALGAPA2, ZNF438, TSEN34, RRM2B, ITPRIP, SORL1, LY96, DPEP2, GBP6, YIPF3, CFLAR, RIPOR2, LPGAT1, DEFA4, NFIL3, SLA, ARRDC3, PPCDC, PYROXD2, SMAP2, OSBPL2, NTNG2, DGAT2, CYP4F3, TUT7, MANSC1, UBE2B, FRY, FNDC3B, ARSA, LILRB3, LRRK2, TMEM71, MAPK3, IL6R, ZNF641, CEACAM8, CLC, SLPI, BKGD, PSG2, LNPEP, CAPNS2, IDO1, GABARAPL2, FLOT1, CEACAM1, CWC25, ADGRE2, ARHGAP25, PACSIN2, ANXA3, RHOG, MYO1F, TMUB2, HAPSTR1, CXCL1, CASC3, RMND5A, BCL3, H2AC20, PPP1R3B, RPS6KA5, IFIT3, CNEP1R1, ARHGAP26, FPR2, H3C4, CDC42EP2, CACNG6, CSRNP1, RALB, CNTNAP3B, TAGLN2, CRK, TBL1X, ALPL, CEP19, DYSF, BCL6, ST6GALNAC2, TLE3, TGM3, WIPF2, PSG11, MMP9, TMEM236, CTSG, CEACAM6, RAPGEF6, C1RL, TNFRSF9, MAX, IL1RAP, TSPAN2, RESF1, MAPK14, OR52K2, SIRPA, TBC1D14, MLF2, KDM4B, OXER1, PREX1, DDOST, RBM23, MX2, S100A11, NAMPT, NCF1, MCL1, POLR2J2, BEST1, PELI1, TMEM273, USP49, CTBS, TSC22D3, CAPN15, CEACAM3, PLAGL1, WDR26, CD46, CA4, ST3GAL4, OSBPL8, NSFL1C, IL5RA, UBE2R2, GNAI3, RAB43, NCOA1, CARD8, BASP1, PIGX, ARAP3, BIN3, AMD1, B3GNT8, GDPD3, CHSY1, NBN, MOSPD2, B4GALT5, TALDO1, ADAR, ZNF281, RNF145, IRAG1, NINJ1, SELL, C5AR1, ARFIP1, CCDC186, RNF103, DHRS9, VSTM1, PRSS33, CREB5, OSGIN2, ZNF398, CDIPT, SLC19A1, PRKCZ, ABCA1, EVI2B, HERC3, XKR8, TMCC3, PKN2, IFNAR1, EP300, IL1R2, SCYL1, PBX2, SLC45A4, OGFRL1, ST8SIA4, TLR6, LIN7A, CR1, RAF1, NDE1, PAPSS1, RGS2, MMP8, CDKN2D, MTMR3, SLC16A3, TNFAIP6, DPEP3, NECAB2, CHMP2A, CASS4, ZNF18, PIK3CD, IMPA2, MTHFS, QPCT, RIGI, LTF, KLF6, USP6, MNDA, PRR13, SYN2, MAP7D1, ICAM3, ORM1, MAP2K3, SLC25A44, ST3GAL6, USP15, SEMA4D, ERGIC1, SPNS3, FAM174A, SLCO3A1, OAZ2, STX3, CEBPB, LRG1, FRAT1, CLEC4E, MME, PCNX1, STK40, KMT2C, BLZF1, WLS, PYGL, RASSF3, FCGR2A, TREM1, G0S2, RSAD2, SIGLEC5, NECAP1, MSRB1, IGF2R, CAMK1D, NOTCH4, SIGLEC10, MINDY1, TPST1, DGCR2, ACOX1, PHF21A, COP1, UBAP1, TNFRSF10C, RASSF2, IFRD1, PGAP6, KLHL2, ANKRD22, SCRT2, SLC6A6, PI3, RGS14, P2RY14, H2AC19, C5AR2, CDS2, HBP1, PSG9, VPS8, TNFRSF1A, PDK3, ROPN1L, C3orf62, HLA-C, FOXO3, TM6SF1, SLC22A4, SLC16A5, H2AC6, GNG10, ELANE, ITPK1, QTGAL, ZNFX1, GMFG, IL17RA, SDCBP, KCNJ15, GNAQ, HCAR3, ATG16L2, DHX34, LIMK2, HSD17B7, DTX2, LSP1, TGFA, ZNF33A, LST1, CYB5R4, YPEL3, ELAPOR1, ARID3A, ARG1, IGSF6, PANX2, APBB1IP, CXCR2, BANP, IL1B, ZBED1, ZRANB1, LYSMD2, CSF2RA, PPP1R12A, LRRFIP1, CALCOCO1, CSNK1G2, CCPG1, EIF2AK2, ALOX15, MARK2, MOB3A, ALOX5AP, PTAFR, PGLYRP1, PPP1R18, KIF1B, XKR3, SSH3, ABTB2, FHL3, ZNF746, PPP1R3D, LYN, PARP9, USP10, DSC2, DEFA3, S100P, ZBTB48, LMTK1, TRIB1, XPO6, MAP2K4, TMEM140, PHF20L1, IRF2, JPT1, ARID4A, UBN1, USB1, CCNG2, KAT8, KCNJ2, SH3GLB1, HTATIP2, ELL, FLOT2, HCK, MAK, ZBTB34, PHOSPHO1, BCLAF3, SPAG9, RFFL, PAK2, ELOVL5, ASAP1, ZNF350, OSER1, IFITM2, RFLNB, CYTH4, SOD2, ZDHHC18, IFIT1, ADGRE1, FCGR3B, ZFAND3, NUAK2, BAZ2B, HSPA6, CD55, MAP3K2, HIF1A, TP53INP2, USP32, ANPEP, IRF1, THBD, ADORA3, HTR3B, C16orf54, SEC14L1, SIPA1L2, TRIM39, TRIM9, PEAK3, NEDD9, ANKRD13D, CCDC126, STXBP3, SSH2, MYADM, UBR2, ARHGAP9, RNASE3, NABP1, RPGR, PADI2, RFX2, H2AC7, ZNF324, SLC12A6, OLIG2, FRAT2, CEP63, STAT3, CEBPE, RPGRIP1, NRBF2, SMPD3, LRP10, ADM, SIRPB1, TCN1, WDFY3, NDEL1, CYP4F12, PRRG4, MPPE1, RAD21, F2RL1, KATNBL1, CHIC2, ADIPOR1, TNFAIP2, RTF2, NUP50, HES4, NADK, NSUN7, ACSL1, CAMK2G, P2RY13, KRT23
Column: 13075_2016_1052_MOESM2_ESM.xlsx-Additional_file_1-Unnamed_5

Genes (277): RNASE1, HK1, NFIA, AMHR2, RHAG, OSBPL6, ALAD, FKBP4, SYNGR1, MRAP2, MAOA, TRAPPC6B, PIK3R2, EPB42, ABCC5, LONP1, CLCN3, CELA2A, IPO11, FBXO7, GATA5, SYCP1, PKLR, SCMH1, TNFSF9, DYNC2I2, ARG2, ANK1, CA2, YPEL4, EEF2K, AFG3L2, HMBS, MPC2, ATF5, MUC1, RASD1, CXADR, H4C14, TSPAN17, IFT122, SLC11A2, FECH, GNA11, STX2, EXO1, SLC4A1, GYPB, TMOD1, HES5, AVPI1, PNMT, CMBL, TPGS2, MGST3, DNAJA4, MPST, PLVAP, METAP2, TPSB2, HPS1, ART4, ABCB10, AHSP, PLEK2, PRG2, CAPRIN2, GYPC, KEL, KMT5A, HSPA4L, RELN, GCHFR, SPA17, TMEM74B, SREBF1, TNFRSF19, TMEM63B, ESPN, BSG, FGFR3, KLF1, MRPS17, ADD2, E2F2, GALNT5, TRAP1, TUBB6, MYH10, AMMECR1, RHD, SOCS2, TGM2, ADCK1, KCNH2, TMEM14B, TRIM10, APOE, TMEM98, AQP1, ASNS, SORBS1, MELK, HAGH, SELENBP1, TAC3, TSPAN5, APOC1, CDT1, PCSK9, PHLDA3, PPOX, SEC22C, H4C5, KANK2, RPS6KL1, RDH10, NAT14, MARCHF3, CALB2, TFRC, CCNE1, LGR4, HLTF, SLC43A1, SPRED2, SACK1A, MIMS2, PRKAB1, CA1, ATAD5, FAM89A, GAL, EPCAM, BTRC, ASS1, GYPA, CDC42BPA, GAD1, MEIOB, RNF123, TUBB2B, AEN, RHOBTB3, SNCAIP, CACHD1, UROS, OAT, TMEM14C, MICALL2, SLC25A21, CA8, NCS1, CD70, HEBP1, RUVBL2, H4C2, HOXB5, ATG4A, PMP22, ESRRG, KRT13, SLC36A1, KIT, BCAR1, SPATA9, ELL2, GPT, PLIN2, MCAT, LEPR, DECR2, HBQ1, HIC2, HES6, AQP2, GPT2, A4GALT, CTSL, MYL4, VWA5A, TANC1, SLC2A1, MINPP1, TSC22D1, SLC38A5, EPOR, MST1, ATP1B2, SLC6A9, EGFL8, UBAC1, VAT1, OSBP2, NDFIP2, E2F4, MYO1D, TNNI3, DNAAF5, ENPP3, CDC42EP4, TPSD1, ADAMTS3, PLEKHH3, KRT19, TFDP1, MIPEP, TST, ARV1, ACSBG1, ERMAP, MYB, TLCD4, CEP152, PIGQ, GSTT1, ARHGAP23, NSMCE2, PSAT1, LGALS7, SLC6A8, ISOC2, PLD1, FDXR, PCK2, LRP11, ALS2, RAP1GAP, TPSG1, DYRK3, IGFL2, ACAT1, TRIB3, SLC16A9, GLRX5, MRPS9, GDF15, ALAS2, FRMD4A, CCDC34, RFESD, CRISP2, HBZ, BAALC, BLVRB, NHSL3, RARRES1, GYPE, TACC2, MAGI1, HBA1, TTLL12, DCAF6, HBA2, AK2, STRADB, GADD45GIP1, GFUS, CTXN1, REXO2, SPTB, CBS, PPME1, METTL13, ARL4A, HBE1, ACKR1, CNRIP1, IFRD2, SDC4, RAB3IL1, C1orf198, S100A3, CPOX, SLC25A39, PRDX2, LXN
Column: 13075_2016_1052_MOESM2_ESM.xlsx-Additional_file_1-Unnamed_6

Genes (244): PLCH1, LIMS1, PLPP7, SMTN, PTGER3, MEIS1, TSPAN9, ALDH7A1, DPPA4, GCSAML, GET1, C5, EFHC2, DAD1, PRTFDC1, PRKACB, FUT8, ABCC4, MAP1A, PHLDB1, TSLIG3A, BAMBI, ROBO3, TBXA2R, ABHD4, RAC3, TCEAL4, DNMT3B, SLC37A1, DOCK1, FUNDC1, SLC30A5, PDGFC, HMGN1, C3orf52, FNBP1L, THUMPD2, RTN2, PLA2G4A, LAPTM4B, PCYOX1L, VWF, ASAP2, NAA38, ATP2C1, HACD1, TGFB1I1, GUCY1B1, FERMT3, SPR, NLK, NT5M, IRX3, KIF2A, MMRN1, NFIB, TPM2, GUCY1A1, GP9, PTGS1, F2R, FAIM, PLOD2, VCL, LAMB2, FAM171A1, MYCN, CARMIL1, CPB1, ESAM, STXBP5, SH3PXD2A, LDLRAD4, MAOB, ANGPT1, GAMT, ITGA2, ILK, DLK1, PPIC, GSTM5, ARMCX1, SRC, DENND2C, PROSER2, CYYR1, FKBP14, SALL2, PLA2G3, CSRP1, DCBLD2, CALD1, ITGB5, UBASH3B, DEPDC1, SLC16A10, EXOC3L4, THBS1, MYOM1, CTTNBP2, DNAJC12, MGLL, NPR3, TTC27, DYNLT5, ARHGAP18, LRP8, TCEAL1, WFDC1, TPM4, SAMD14, DDAH1, MAPK12, WNT11, GP1BA, FCER1A, F2RL2, SPX, ITGA2B, RSU1, LGMN, RAB33A, SMAD6, ITPKA, MYOZ3, DEPTOR, DAAM1, EMILIN1, SELP, DNAAF3, TEAD4, LAT, LRRFIP2, DIPK1B, CEP55, SLC44A1, GCNT1, CCND1, RBPMS2, ST3GAL3, DKK1, ISCA1, TLCD5, DNM1L, COL24A1, MARCHF4, MPL, IFRD2, LRRC8B, P2RY1, CD109, KLHL42, SHANK3, CPXM1, SNCA, GP1BB, LY6G6D, STARD8, ABHD16A, RAB38, CPA3, TWSG1, P2RX1, TMEM45A, PIMREG, SERPINE2, WRNIP1, MLLT11, SLC24A3, PPP1R14A, RASA1, CXCL2, SUCNR1, ITGA8, TM7SF2, MANF, GOLT1B, CKB, EGF, HSD17B14, GP5, FABP5, PDIA5, LTBP1, GP6, ELOVL7, SV2A, FERMT2, MECOM, XYLT2, ARHGAP21, CLEC1B, PRICKLE2, PDE5A, UBE2C, CAPN11, GJA4, LRRC32, PDE8B, ZFPM2, CAV2, CMTM5, VEGFC, FHOD1, RAB27B, DTD1, FREM1, SIAE, PSTPIP2, PPFIBP1, PBX1, EXOC3L2, WASF3, MYLK, MEX3B, ASB9, RYR2, SLC8A3, SH3GL3, L3HYPDH, VANGL2, MYEOV, NEK6, SLC35D3, AIF1L, RRN3, NDUFAF3, TCEAL9, MED12L, NDN, TMEM163, INKA1, CTDSPL, RAB3C, TRPC6, BEX1, ADCY6, ALG10B, PLEK, PHTF1, ALOX12, NREP, HGD, DNM3
Column: 13075_2016_1052_MOESM2_ESM.xlsx-Additional_file_1-Unnamed_7

Genes (60): HLA-DOB, OSBPL10, SCN3A, KBTBD8, SNX22, FCER2, FCRLA, CD22, NT5E, CD200, TPD52, POU2AF1, FCRL1, EBF1, CD40, CD79A, IGL, CD72, CNTNAP2, CD19, BLK, ADAM28, RASGRP3, PLPP5, PIK3C2B, MACROD2, MS4A1, PTPRK, CPNE5, P2RX5, RALGPS2, AFF3, EAF2, MICAL3, KLHL14, PRICKLE1, BANK1, SWAP70, BIRC3, CR2, FCRL2, STAP1, AIM2, FADS3, TAPT1, SAV1, IL4R, VPREB3, PAX5, FCRL5, SLC38A11, DSP, CD37, CD79B, ZCCHC7, PCDH9, IFT57, PKIG, COL4A3, CXCR5
Column: 13075_2016_1052_MOESM2_ESM.xlsx-Additional_file_1-Unnamed_8

Genes (32): RNASE2, EPAS1, CLC, CENPU, LGALS12, OLIG1, CD9, PAPSS1, CSF1, PIK3R6, INPP1, VSTM1, DSC2, SAMSN1, ADGRE1, PRSS33, ADORA3, TMEM273, IL33R, GFI1B, IL5RA, CAT, EPN2, AREG, PTGDR2, SORD, CEBPE, CCR3, ACP3, RNASE3, SIGLEC10, GPR34
Column: 13075_2016_1052_MOESM2_ESM.xlsx-Additional_file_1-Unnamed_9

Genes (21): CADM1, ELANE, LAMP3, KIT, ENHO, NAV1, HDC, CLEC10A, CNRIP1, SLAMF8, C1orf54, DEPTOR, CLIC2, ADGRG6, MRC1, IDO2, NDRG2, CD1C, TACSTD2, CTSG, ENPP1
Column: 13075_2016_1052_MOESM2_ESM.xlsx-Additional_file_1-Unnamed_10

Genes (20): NRG1, PLA2G7, MS4A7, MGST1, MAFB, VCAN, RIN2, HNMT, ASGR1, SMARCD3, STAB1, FCN1, TMEM176A, GASK1B, MS4A14, TMEM176B, ALDH1A1, CYP1B1, SLC7A7, SGMS2
Column: 13075_2016_1052_MOESM2_ESM.xlsx-Additional_file_1-Unnamed_11

Genes (82): HSPA6, UBN1, H2AC18, TNFAIP6, DOCK5, ARG1, MGAM, LRG1, AQP9, SLPI, SIPA1L2, CMTM2, KCNJ2, FPR2, LAMP2, SLC12A6, PPP4R1, NAMPT, RNF149, ABTB1, TECPR2, PTGS2, KATNBL1, C5AR1, STEAP4, ABHD5, CSRNP1, VNN2, SEC14L1, TLE3, GK, IFIT2, KCNJ15, CEACAM3, CEP63, PPP1R3B, PI3, PHC2, AMPD2, SLC25A37, DGAT2, N4BP1, ORM2, G0S2, HAL, TREM1, H2AC19, ELAPOR1, IL1R2, ADM, SOD2, IFIT1, B3GNT5, FAS, ACSL1, ALPK1, BTNL8, FAM174A, DDIT3, PROK2, LGALSL, VPS54, H2AC6, MMP9, TNFRSF10C, ANXA3, INKA2, CXCL8, DHX34, MME, BCL6, IL1B, CSF3R, FRAT2, MCL1, CYSTM1, DUSP1, ORM1, R3HDM4, CHI3L1, NIBAN1, CYP4F3
Column: 13075_2016_1052_MOESM2_ESM.xlsx-Additional_file_1-Unnamed_12

Genes (82): CMC1, TGFBR3, CHST12, SH2D2A, HOPX, TSPOAP1, BNC2, ERBB2, C1orf21, PPP2R2B, NSMAF, OSBPL5, STOM, CD160, PRSS23, KLRB1, S1PR5, KIR2DL5A, APOBEC3F, GZMM, PTPN4, F2R, KLRK1, APOBEC3G, PYHIN1, FGFBP2, IL2RB, MATK, CACNA2D2, CCL5, ADAMTS1, XCL1, CX3CR1, MLC1, SH2D1B, PRF1, CTSW, SYTL2, TTC38, FASLG, FEZ1, PDGFD, ADRB2, PLEKHF1, NCAM1, PTGDR, MYOM2, CD247, CEP78, PHLDB2, RGS3, TBX21, EOMES, CST7, ENPP4, PAM, KIR3DL1, RAB27B, GNPTAB, GZMH, KLRD1, NKG7, LGR6, ABCB1, TBC1D31, TOGARAM2, GZMA, KLRC3, LPCAT1, KLRC2, RUNX3, CHST2, KLRF1, SAMD3, SPON2, GNLY, ADGRG1, MYBL1, POFUT4, XCL2, KLRC1, GK5
Column: 13075_2016_1052_MOESM2_ESM.xlsx-Additional_file_1-Unnamed_13

Genes (109): RUNX2, TEX2, LILRA4, GRAMD1B, CRYM, BSPRY, RIMS3, IL3RA, PTK7, COL26A1, ZDHHC17, PPM1J, TLR9, LTK, SLC35F3, CDH1, IFNLR1, HHAT, VASH2, CUX2, MREG, PLD4, ZFAT, RHEX, MCC, FCHSD2, SRPX, SLC7A5, OGT, AHI1, LHFPL2, SCT, SCAMP5, PLXNA4, KCNK17, RASD1, IDH3A, MAP1A, MYO1E, PAPLN, ATP13A2, EPHA2, LAMP5, HERPUD1, SCN9A, KCNK10, IRF4, TPM2, PTPRM, CUEDC1, KCTD5, PFKFB2, RGS7, ITM2C, AEBP1, SCARB2, PACSIN1, CCDC50, SLC7A11, PRXL2A, AJAP1, KRT5, SCARA5, PTGDS, LRRC36, IRF7, CLN8, KANK1, MOXD1, TNFRSF21, COBL, TLR7, DERL3, FAM221B, TCF4, SEMA5A, RAB15, KIRREL3, MYBL2, NRP1, SERPINF1, CXCR3, EPHB1, RABGAP1L, DAB2, ZNF589, TRAF4, RBMS3, WNT10A, ST6GALNAC4, ENPP2, IGFBP3, P3H2, CIB2, COL24A1, EPS8L2, UBE2E3, CYYR1, APP, GPM6B, PALD1, UGCG, SLC18A2, PTPRS, KCNA5, STMN1, CLEC4C, GAS6, PLS3
Column: 13075_2016_1052_MOESM2_ESM.xlsx-Additional_file_1-Unnamed_14

Genes (28): CD28, FLT3LG, MAL, TNFRSF25, PASK, CDR2, BCL11B, NELL2, CHRM3, TCF7, FBXL16, NOSIP, CD6, LEF1, TRAT1, GPR171, THEMIS, LRRN3, SIRPG, BAG3, CD3D, UBASH3A, OXNAD1, IL7R, RGCC, LDLRAP1, CD3G, RNF157
Column: 13075_2016_1052_MOESM2_ESM.xlsx-Additional_file_1-Unnamed_15

Paper: PMC4952232
